Paper: PMC9702531
Gene lists read by software from the paper's tables and supplementary files (Rummagene). Names were converted to human gene symbols, whatever the organism studied; row order is not kept.

Column: Table_2.xlsx-Sheet1-Intercept_and_Variables
Caption: the other genes and might be an independent risk factor of IA occurrence ( **Supplementary Table 2**)  Click here for additional data file
Genes (6): CSF2RB, FAS, IL6, PTPN1, STAT2, TGFB1

Column: DataSheet_2.xlsx-Supplementary_Data_Sheet_2-Hub-SERPINE1
Caption: ( Figure 3E ). The AUCs of ALDH3A2, COX6C, IGSF1, KRT18, MICB, NPY1R ( **Supplementary Image 2A**)  Click here for additional data file
Genes (71): ABL2, ADAMTS4, ANKLE2, ARHGAP33, ASB8, ATP1A1, ATPAF1, B4GALT1, BCL10, BIRC2, BZW1, C3orf52, CD55, CHIC2, CLCF1, COA5, CSGALNACT2, CYP27B1, DERL1, EIF2AK3, ELK3, FAM217B, FKBP11, FOSL1, FRMD8, FTSJ1, GCSAM, GNL3, IL1R1, IL6, ITPRIP, LRRC59, MCL1, MEDAG, METTL1, OGG1, PABPC4, PATZ1, PMM2, PTP4A1, PTPN1, PUM3, RCCD1, RIPK2, RP2, RUNX1, SEC24A, SEC61A1, SELENOS, SIRT5, SLC30A7, SLC35A2, SLC39A14, SLC7A6, SURF4, SUSD6, TAF13, TES, TGIF1, TMEM165, TNFAIP3, TNFRSF10B, TNFRSF10D, UAP1, UGCG, UGDH, VPS52, XBP1, ZNF33B, ZNF444, ZNF740

Column: DataSheet_3.xlsx-Supplementary_Data_Sheet_3-Hub-ABCC1
Caption: ( Figure 5F ). In the blue module, 171 hub genes were identified ( **Supplementary Data Sheet 3**)  Click here for additional data file
Genes (161): ABCA3, ACACB, ACADSB, ACTR3, AIF1L, AK9, AKAP1, AKT2, ALDH5A1, ALDH6A1, ANGPT4, ANKRD46, ANPEP, ANXA1, ANXA2, ARHGAP18, ARL4C, ARPC2, ASCC2, ATP11B, CABP1, CALM1, CAMK2G, CBFB, CCDC121, CDS2, CEP170, CEP68, CHST11, CLIC1, COQ7, CRACR2A, DLG2, DNAJB11, DNAJC18, DRD1, DUSP10, EDEM1, ELF4, EMILIN2, EMP3, ERGIC1, FAHD2B, FREM1, GABBR1, GALNT16, GALNT2, GGTA1, GLRX, GPD1L, GSTM4, H2AZ2, HADH, HMGN3, HRC, HSP90B1, HSPA5, IGSF8, IL1RAP, IRF4, ITIH4, IVNS1ABP, JAK3, KBTBD12, KCNB1, KCNIP3, KCNN4, KCNQ4, L3MBTL1, LACTB, LDHA, LGI1, LGMN, LRRC75B, MAGI2, MAMSTR, MANF, MAP3K2, MASP2, MCCC1, MFSD12, MMP19, MOAP1, MTERF4, MTSS2, MYO9B, NANS, NDRG2, NET1, NIBAN2, NOP10, NPTXR, NR3C2, NRBF2, NRIP2, NUDT19, PDIA3, PDIA4, PDK2, PDZD4, PDZRN4, PEBP1, PFKM, PGAP6, PLIN3, PLOD3, PRDM1, PRKN, PRODH, PTBP3, PTCH1, PYGM, RALGPS1, RASL12, RBSN, RCC1, RFXAP, RGS1, RGS2, RGS6, RPAIN, RPRD2, RYR2, S100A11, SCAPER, SELENBP1, SGSM1, SLC16A3, SLC20A1, SLC25A23, SLC51B, SLC6A1, SLC6A16, SMARCA2, SMARCC2, SND1, SNX15, SOBP, SRM, SRPK3, STK17B, STT3B, SUOX, TAB1, TAGLN2, TBC1D2, TERF1, TIMP1, TLCD4, TMED9, TSC2, TSPAN8, TSPOAP1, TTC7A, TXNDC11, USP30, YPEL1, ZCCHC18, ZFYVE21, ZNF217, ZNF76
